Gene lists read by software from the paper's tables and supplementary files (Rummagene). Names were converted to human gene symbols, whatever the organism studied; row order is not kept.

Genes (20): B2M, CD74, CD83, CELA1, CNTN6, EGR2, GBP4, HLA-DMA, HLA-DQA1, HLA-DQB1, HLA-DRB1, HLA-G, IFIT2, IL17D, IRF8, IRGM, MAPK8IP2, MBP, NFATC2, RBPJL
Column: pone.0032453.s007.txt--SYMBOL
Caption: array analysis identified other components of antigen presentation pathway as being increased in TAAs (**Table S1**)  MHC Class II Pathway is increased in Tumor-associated Astrocytes Relative to Normal Astrocytes. List of MHC Class II pathway genes that are increased in TAAs compared to normal astrocytes. Values listed as fold change in expression when TAAs were compared to normal astrocytes.(TXT)  Click here for additional data file

Paper: PMC3290579
